Paper: PMC3534674
Source: Rummagene, which extracts columns of genes from supplementary tables. Genes are given as human symbols even where the study used another organism, and not in the table's order.

Column: pone.0053584.pdf-1-Genes
Genes (7): ADH1A, ENO1, IDH2, PADI1, PGK1, TRAF3IP2, UQCRC2
